Source: Rummagene, which extracts columns of genes from supplementary tables. Genes are given as human symbols even where the study used another organism, and not in the table's order.

Genes (5): DTX1, DTX2, HUWE1, RNF146, TRIP12
Column: 42003_2024_Article_6584.nxml-Table_1-Binding_affinities; 42003_2024_6584_MOESM1_ESM.pdf-0-Protein

Paper: PMC11269756
